Paper: PMC12103590
Source: Rummagene, which extracts columns of genes from supplementary tables. Genes are given as human symbols even where the study used another organism, and not in the table's order.

Column: 41467_2025_60115_MOESM5_ESM.xlsx-DGE_diff_ID-ENSEMBL
Genes (1041): ABCA1, ABCC11, ABHD15, ABLIM3, ABRACL, ACCS, ACHE, ACP3, ACSL5, ACTBL2, ACTC1, ACTN2, ACYP1, ADAM12, ADAM19, ADAMTS10, ADAMTS7, ADAMTSL4, ADCK2, ADI1, ADIRF, ADM, ADM2, ADRB2, ADSL, AFAP1L1, AHNAK, AHNAK2, AK1, AKNA, AKNAD1, ALDH1A2, ALDH1A3, ALDH1L2, ALDH5A1, ALPK1, ALS2CL, AMIGO2, AMOTL1, AMOTL2, AMPD3, AMTN, ANGPTL2, ANGPTL4, ANK3, ANKDD1A, ANKEF1, ANKHD1-EIF4EBP3, ANKRD29, ANKRD33B, ANPEP, ANXA5, AOX1, AP1S2, APOBEC3B, APPL1, AQP1, AR, ARHGAP17, ARHGAP18, ARHGAP19, ARHGAP29, ARHGAP31, ARHGEF25, ARHGEF40, ARL4C, ARL4D, ARL5A, ARMC1, ARV1, ASB16, ASPH, ATF7IP2, ATP2A3, ATP5PO, ATP6V0A4, ATP6V1E2, ATPSCKMT, AVEN, AVIL, AVPR2, B4GALT4, B4GALT6, B4GAT1, BACH1, BAG5, BAIAP2L2, BBIP1, BBS10, BCAR3, BCL2L1, BEAN1, BICC1, BIRC5, BMI1, BMP8B, BOK, BPGM, BRI3BP, BTBD10, BTN3A3, BZW1, C10orf88, C1GALT1C1, C1orf116, C2orf42, C4B, C6orf132, C8orf33, CAB39L, CACNA1D, CACNA1G, CACNA1H, CACNB2, CACNG6, CADM4, CALHM3, CALHM5, CALM3, CAMK2N2, CAPN2, CAPN5, CAPRIN2, CAPZA1, CARD11, CASR, CATSPER2, CAV1, CAVIN1, CAVIN2, CAVIN3, CBS, CCDC121, CCDC136, CCDC149, CCDC169, CCDC187, CCDC28B, CCDC33, CCDC61, CCDC69, CCDC77, CCDC85A, CCDC85B, CCDC9B, CCL3, CCL3L3, CCL4, CCND1, CD180, CD247, CD55, CD82, CDC25A, CDC42BPG, CDCP1, CDH13, CDH4, CDHR2, CDK5R2, CDK5RAP3, CDK6, CDKN1A, CDKN2B, CEBPA, CELF2, CENPQ, CERK, CETN3, CFAP161, CFAP251, CFAP43, CFAP44, CFAP52, CFAP70, CFB, CHAC1, CHCHD10, CHDH, CHRD, CHRNE, CHST14, CHST3, CISD1, CKAP2L, CLDN1, CLDN3, CLDN4, CLEC2B, CLIC3, CLIP2, CLYBL, CNNM1, CNTNAP4, CNTRL, COL13A1, COL17A1, COL18A1, COL4A4, COL6A1, COL6A2, COL6A3, CORIN, CPS1, CRACR2B, CRB2, CREB5, CRISPLD2, CSF2, CST1, CTNNBIP1, CTNND1, CXCL11, CXCL2, CYFIP2, CYP26B1, CYP2S1, CYS1, CYSLTR1, CYSRT1, CYTH4, DBNDD1, DCBLD2, DDAH2, DDHD1, DDX60, DENND1B, DENND2A, DES, DESI2, DHX58, DKK1, DLG5, DMBT1, DMRTA2, DNAH6, DNAJC6, DNHD1, DOCK3, DOCK4, DPH3, DPYSL3, DRGX, DUSP6, DUSP7, DXO, DYSF, E2F8, ECHDC2, ECM1, ECM2, EDA2R, EDIL3, EEF2K, EFCAB12, EFNB1, EFNB2, EGFR, EID3, EIF2AK3, EIF3J, ELOVL7, EMC10, EMILIN1, ENC1, ENPP1, EPB41L3, EPB41L5, EPHA10, EPHA4, EPPK1, ERMAP, ERRFI1, ESPN, ETNK2, ETS1, ETV4, EVI5, EXOC5, EYA3, F2R, F2RL1, F3, FADS2, FAM167A, FAM171A1, FAM20C, FAM229B, FAM78A, FARP2, FBLIM1, FBN1, FBXL16, FBXL17, FBXL2, FBXO10, FBXO36, FBXW10B, FCGRT, FERMT1, FGD1, FGD4, FGFBP1, FGFR3, FHOD3, FIBCD1, FKBP11, FKBP14, FKBP7, FLNA, FLNB, FLOT1, FMO4, FOS, FOXC2, FOXL1, FOXO6, FRAT2, FRMD3, FRMD6, FRMPD4, FSIP1, FSIP2, FST, FSTL3, FSTL4, FUOM, FZD4, FZD9, G3BP2, GABRQ, GALM, GAREM2, GARIN1A, GARIN5A, GATA5, GATC, GBP5, GCAT, GCH1, GCNT3, GDF15, GDPD3, GGPS1, GIMAP2, GJB3, GLP2R, GLUD1, GMFB, GNG12, GNG3, GNG4, GNG5, GNMT, GPC1, GPER1, GPNMB, GPR160, GPR68, GPRASP2, GPRC5D, GPRIN2, GPSM1, GPSM3, GRAMD1B, GRID1, GRIN2D, GRIN3A, GRIP2, GRK7, GSN, GSTM3, GUCY1A2, H2AC13, H2AC8, H2BC13, H2BC26, H2BC5, H2BC9, H4C3, H4C5, HDGFL2, HECA, HECW1, HERC3, HERC5, HES2, HES6, HEXIM2, HID1, HK1, HMGA1, HMGA2, HMGB2, HMGN5, HMMR, HNRNPA1L2, HNRNPL, HOOK1, HOXA13, HOXA3, HOXB6, HOXB8, HPCAL1, HPCAL4, HSF2BP, HSH2D, HSPA12A, HSPA6, HTRA3, HYPK, ICAM4, IDH2, IFFO1, IFI44L, IFIT2, IFNL1, IGF2BP3, IGFBP1, IGFBP4, IGSF3, IL17RD, IL2RB, IL6, INA, INAVA, INHA, INHBA, INO80C, INPP4A, INPP4B, INPP5A, INSRR, INTS15, IQANK1, IQCH, IRAG1, IRS1, ITGA11, ITGA3, ITGA7, ITGB1, ITGB3, ITGB4, JAG1, JAK1, JCAD, JDP2, KATNAL2, KBTBD3, KBTBD7, KCNE5, KCNG1, KCNH5, KCNJ12, KCNJ18, KCNK15, KCTD11, KCTD15, KHK, KIAA1614, KIAA1755, KIF20A, KIF21B, KIF5B, KLF17, KLF2, KLF9, KLHDC7B, KLHL30, KLHL38, KLK14, KRCC1, KREMEN1, KRT15, KRT19, KRT7, KRT80, KRT81, KRT86, L1CAM, L3HYPDH, LAG3, LAMB1, LAMB2, LAMC2, LAPTM5, LARP6, LBH, LDHA, LDHAL6B, LFNG, LHX1, LHX4, LIMA1, LIMS2, LIN7C, LMTK1, LOC400499, LONRF1, LOXL1, LOXL4, LRATD2, LRIF1, LRP1, LRP4, LRRC3, LRRC8C, LSM3, LTB, LTBP1, LTBP2, LTO1, LYG2, MAB21L3, MAMDC2, MAMLD1, MANEAL, MAP1B, MAP2, MARCHF10, MARVELD1, MATN2, MATN3, MB, MBNL2, MCCC1, MDFI, MDGA1, MED11, MED30, MEF2C, MEGF8, METAP1D, MFNG, MICAL2, MICALL1, MID2, MINAR1, MINDY2, MKKS, MLLT11, MLLT3, MMEL1, MMP1, MMP10, MMP9, MN1, MORN4, MPC1, MPLKIP, MPV17, MR1, MRRF, MSMO1, MTAP, MTFR2, MTMR6, MTUS1, MUC3A, MVB12B, MYADM, MYEOV, MYH16, MYO15B, MYO1H, MYO7B, MYOM3, MYRF, NAIP, NALCN, NANS, NAP1L3, NAPEPLD, NBPF6, NCEH1, NCK2, NDUFB5, NEB, NECAP2, NECTIN4, NEK10, NES, NFIL3, NHEJ1, NHERF2, NHLRC2, NIBAN1, NIPA1, NIPAL2, NKAIN4, NLGN2, NLRP9, NMRK1, NODAL, NOTUM, NPFFR2, NPIPB4, NPL, NPM3, NPR1, NPR2, NR1D1, NR1D2, NR2E3, NR4A1, NR4A2, NRAS, NRG1, NRG4, NRP1, NRP2, NSUN3, NT5DC4, NTF4, NTSR1, NUDT13, NXPH3, NYAP1, ODAD4, ODC1, ODF2, OLFML1, OPRL1, OR2B6, OR2L2, OR52A1, OSBP2, OTUD1, OXTR, P2RX1, P2RY2, PAG1, PAIP2B, PALM, PAPPA, PAQR5, PARP15, PARVA, PCDH1, PCIF1, PCK2, PCSK1, PCSK6, PCTP, PDGFB, PDLIM2, PDZD2, PDZK1IP1, PFKFB4, PHETA1, PHGDH, PHLDA3, PID1, PIERCE2, PIH1D2, PIK3CB, PIR, PKLR, PLCB2, PLCH2, PLCXD2, PLCXD3, PLD4, PLEC, PLEKHF1, PLEKHG4, PLEKHG5, PLSCR4, PLXDC2, PLXNB3, PMEPA1, PMP22, PNMA2, PNRC2, PODXL, POMK, POP5, POPDC1, PORCN, PPARGC1A, PPP1R3G, PPP1R9A, PPP2R2C, PRDM8, PRKAB1, PRKAG2, PRNP, PRPF38A, PRSS27, PRSS8, PRXL2B, PSAT1, PSCA, PSG4, PSIP1, PSMB10, PSTPIP2, PTGS1, PTK6, PTPN9, PTPRF, PTPRS, PTPRU, PTX3, PXYLP1, PYCR1, PZP, QKI, RAB30, RAB36, RAB3A, RAB3B, RAB43, RAB5C, RAB8A, RAB9A, RAC2, RAPGEF3, RAPGEFL1, RASA4B, RASGEF1A, RASGRF2, RASL10B, RASSF2, RBBP9, RBM44, RBMS3, RBMXL1, RCN3, REC8, REEP2, RERG, RFLNB, RGS11, RGS4, RHOB, RHOC, RILPL2, RIMS4, RIN1, RIPK4, RIPOR2, RMDN2, RMND5A, RNASET2, RNF150, RNF182, RNF212B, RNF32, RRBP1, RRM2B, RSAD2, RTN4R, RTP4, RUMY3, RUNX3, RXRA, RXRG, RYR2, RYR3, SACK1A, SBSPON, SC5D, SCAMP5, SCN1A, SCN3A, SCPEP1, SDC3, SEC31B, SELENOT, SEMA3D, SEMA3F, SEMA6B, SENP8, SERAC1, SERINC1, SERINC4, SERPINB11, SERPINB3, SERPINB4, SERPINB5, SERPINE1, SERPINE2, SERPINE3, SERPINI1, SERTAD4, SESN2, SFMBT1, SFMBT2, SFXN2, SGPP2, SH2D2A, SH3PXD2A, SH3PXD2B, SH3RF3, SH3TC2, SHANK2, SHANK3, SHB, SHC3, SHISA9, SHLD3, SHOC1, SHQ1, SIK2, SIMC1, SIRPA, SIRT1, SLC10A7, SLC13A4, SLC15A3, SLC16A2, SLC16A9, SLC17A5, SLC1A1, SLC22A23, SLC22A3, SLC22A31, SLC23A2, SLC25A18, SLC26A2, SLC29A1, SLC39A10, SLC45A3, SLC45A4, SLC48A1, SLC4A3, SLC4A7, SLC6A17, SLC6A6, SLC6A9, SLC9A2, SLC9A9, SLC9C1, SLC9D1, SLCO1B1, SLCO4A1, SLITRK6, SLX4IP, SMAD5, SMIM10, SMIM8, SMKR1, SNRPD3, SNX10, SNX18, SNX7, SORBS3, SPA17, SPAG5, SPATS2L, SPDYE1, SPDYE3, SPINK13, SPINT2, SPOPL, SPRY4, SPRYD3, SPTSSA, SRBD1, SRD5A1, SRMS, SRRM3, SRSF9, SSBP2, SSTR1, SSUH2, STARD10, STC2, STK17B, STKLD1, STRA6, STX3, STYK1, SULT1C2, SUSD1, SUSD2, SUSD4, SYCP2, SYN2, SYNGR1, SYNM, SYT7, TADA2B, TAF5, TAF9B, TAFA3, TAGLN, TBC1D16, TBCEL, TBPL1, TBX19, TBX2, TBX20, TCAF2, TCAIM, TCEA1, TEF, TGFA, TGFB1I1, TGM1, THBD, THBS1, THSD4, TIAM2, TIFA, TIGD5, TIMP2, TIMP3, TIMP4, TK2, TLE2, TMC5, TMC8, TMEM121, TMEM144, TMEM158, TMEM245, TMEM42, TMEM47, TMEM52B, TMEM60, TMTC2, TNFRSF10C, TNFRSF10D, TNFRSF25, TNFSF15, TNFSF4, TNRC6B, TNXB, TOMM5, TOR4A, TOX, TOX2, TP53I11, TP53INP1, TPM1, TRABD2B, TRAF5, TRAM2, TRIM37, TRIM69, TRIM8, TRIQK, TRNP1, TRPC1, TRPM2, TSGA10, TSPAN1, TSPAN2, TSPAN33, TSPAN5, TSSK4, TTC12, TUB, TUBB4A, TUBB6, TVP23C, TYMP, U2AF1L4, UBA7, UBAP1L, UBE2Q1, UBE4A, UBLCP1, UBXN2B, UCN2, UCP3, UFSP1, ULBP1, ULK2, UPK2, USP12, USP18, USP49, VAMP5, VASN, VAV3, VCF2, VGF, VGLL3, WASHC3, WDFY1, WDR31, WDR55, WNT3, WNT5A, WNT7A, WNT7B, WNT9A, WTAP, WTIP, XAF1, XK, XRCC1, XRN2, XYLB, YBX3, YLPM1, YPEL2, ZBED2, ZBTB10, ZBTB18, ZBTB40, ZBTB7A, ZCCHC2, ZCCHC24, ZCCHC3, ZDBF2, ZDHHC1, ZDHHC14, ZFAND2B, ZFTA, ZFYVE28, ZGRF1, ZMAT3, ZNF185, ZNF232, ZNF319, ZNF33A, ZNF33B, ZNF362, ZNF365, ZNF417, ZNF432, ZNF469, ZNF493, ZNF517, ZNF552, ZNF586, ZNF589, ZNF623, ZNF664, ZNF695, ZNF76, ZNF770, ZNF792, ZNF846, ZNF860, ZYX

Column: 41467_2025_60115_MOESM5_ESM.xlsx-DGE_diff_ID-gene_name
Genes (1046): ABCA1, ABCC11, ABHD15, ABLIM3, ABRACL, ACCS, ACHE, ACP3, ACSL5, ACTBL2, ACTC1, ACTN2, ACYP1, ADAM12, ADAM19, ADAMTS10, ADAMTS7, ADAMTSL4, ADCK2, ADI1, ADIRF, ADM, ADM2, ADRB2, ADSL, AFAP1L1, AHNAK, AHNAK2, AK1, AKNA, AKNAD1, ALDH1A2, ALDH1A3, ALDH1L2, ALDH5A1, ALPK1, ALS2CL, AMIGO2, AMOTL1, AMOTL2, AMPD3, AMTN, ANGPTL2, ANGPTL4, ANK3, ANKDD1A, ANKEF1, ANKHD1-EIF4EBP3, ANKRD29, ANKRD33B, ANPEP, ANXA5, AOX1, AP1S2, APOBEC3B, APPL1, AQP1, AR, ARHGAP17, ARHGAP18, ARHGAP19, ARHGAP29, ARHGAP31, ARHGEF25, ARHGEF40, ARL4C, ARL4D, ARL5A, ARMC1, ARV1, ASB16, ASPH, ATF7IP2, ATP2A3, ATP5PO, ATP6V0A4, ATP6V1E2, ATPSCKMT, AVEN, AVIL, AVPR2, B4GALT4, B4GALT6, B4GAT1, BACH1, BAG5, BAIAP2L2, BBIP1, BBS10, BCAR3, BCL2L1, BEAN1, BICC1, BIRC5, BMI1, BMP8B, BOK, BPGM, BRI3BP, BTBD10, BTN3A3, BZW1, C10orf88, C1GALT1C1, C1orf116, C2orf42, C4B, C6orf132, C8orf33, CAB39L, CACNA1D, CACNA1G, CACNA1H, CACNB2, CACNG6, CADM4, CALHM3, CALHM5, CALM3, CAMK2N2, CAPN2, CAPN5, CAPRIN2, CAPZA1, CARD11, CASR, CATSPER2, CAV1, CAVIN1, CAVIN2, CAVIN3, CBS, CCDC121, CCDC136, CCDC149, CCDC169, CCDC187, CCDC28B, CCDC33, CCDC61, CCDC69, CCDC77, CCDC85A, CCDC85B, CCDC9B, CCL3, CCL3L3, CCL4, CCND1, CD180, CD247, CD55, CD82, CDC25A, CDC42BPG, CDCP1, CDH13, CDH4, CDHR2, CDK5R2, CDK5RAP3, CDK6, CDKN1A, CDKN2B, CEBPA, CELF2, CENPQ, CEP290, CERK, CETN3, CFAP161, CFAP251, CFAP43, CFAP44, CFAP52, CFAP70, CFB, CHAC1, CHCHD10, CHDH, CHRD, CHRNE, CHST14, CHST3, CISD1, CKAP2L, CLDN1, CLDN3, CLDN4, CLEC2B, CLIC3, CLIP2, CLYBL, CNNM1, CNTNAP4, CNTRL, COL13A1, COL17A1, COL18A1, COL4A4, COL6A1, COL6A2, COL6A3, CORIN, CPS1, CRACR2B, CRB2, CREB5, CRISPLD2, CSF2, CST1, CTNNBIP1, CTNND1, CXCL11, CXCL2, CYFIP2, CYP26B1, CYP2S1, CYS1, CYSLTR1, CYSRT1, CYTH4, DBNDD1, DCBLD2, DDAH2, DDHD1, DDX60, DENND1B, DENND2A, DES, DESI2, DHX58, DKK1, DLG5, DMBT1, DMRTA2, DNAH6, DNAJC6, DNHD1, DOCK3, DOCK4, DPH3, DPYSL3, DRGX, DUSP6, DUSP7, DXO, DYSF, E2F8, ECHDC2, ECM1, ECM2, EDA2R, EDIL3, EEF2K, EFCAB12, EFNB1, EFNB2, EGFR, EID3, EIF2AK3, EIF3J, ELOVL7, EMC10, EMILIN1, ENC1, ENPP1, EPB41L3, EPB41L5, EPHA10, EPHA4, EPPK1, ERMAP, ERRFI1, ESPN, ETNK2, ETS1, ETV4, EVI5, EXOC5, EYA3, F2R, F2RL1, F3, FADS2, FAM167A, FAM171A1, FAM20C, FAM229B, FAM78A, FARP2, FBLIM1, FBN1, FBXL16, FBXL17, FBXL2, FBXO10, FBXO36, FBXW10B, FCGRT, FERMT1, FGD1, FGD4, FGFBP1, FGFR3, FHOD3, FIBCD1, FKBP11, FKBP14, FKBP7, FLNA, FLNB, FLOT1, FMO4, FOS, FOXC2, FOXL1, FOXO6, FRAT2, FRMD3, FRMD6, FRMPD4, FSIP1, FSIP2, FST, FSTL3, FSTL4, FUOM, FZD4, FZD9, G3BP2, GABRQ, GALM, GAREM2, GARIN1A, GARIN5A, GATA5, GATC, GBP5, GCAT, GCH1, GCNT3, GDF15, GDPD3, GGPS1, GIMAP2, GJB3, GLP2R, GLUD1, GMFB, GNG12, GNG3, GNG4, GNG5, GNMT, GPC1, GPER1, GPNMB, GPR160, GPR68, GPRASP2, GPRC5D, GPRIN2, GPSM1, GPSM3, GRAMD1B, GRID1, GRIN2D, GRIN3A, GRIP2, GRK7, GSN, GSTM3, GUCY1A2, H2AC13, H2AC8, H2BC13, H2BC26, H2BC5, H2BC9, H4C3, H4C5, HDGFL2, HECA, HECW1, HERC3, HERC5, HES2, HES6, HEXIM2, HID1, HK1, HMGA1, HMGA2, HMGB2, HMGN5, HMMR, HNRNPA1L2, HNRNPL, HOMEZ, HOOK1, HOXA13, HOXA3, HOXB6, HOXB8, HPCAL1, HPCAL4, HSF2BP, HSH2D, HSPA12A, HSPA6, HTRA3, HYPK, ICAM4, IDH2, IFFO1, IFI44L, IFIT2, IFNL1, IGF2BP3, IGFBP1, IGFBP4, IGSF3, IL17RD, IL2RB, IL6, INA, INAVA, INHA, INHBA, INO80C, INPP4A, INPP4B, INPP5A, INSRR, INTS15, IQANK1, IQCH, IRAG1, IRS1, ITGA11, ITGA3, ITGA7, ITGB1, ITGB3, ITGB4, JAG1, JAK1, JCAD, JDP2, KATNAL2, KBTBD3, KBTBD7, KCNE5, KCNG1, KCNH5, KCNJ12, KCNJ18, KCNK15, KCTD11, KCTD15, KHK, KIAA1614, KIAA1755, KIF20A, KIF21B, KIF5B, KLF17, KLF2, KLF9, KLHDC7B, KLHL30, KLHL38, KLK14, KRCC1, KREMEN1, KRT15, KRT19, KRT7, KRT80, KRT81, KRT86, L1CAM, L3HYPDH, LAG3, LAMB1, LAMB2, LAMC2, LAPTM5, LARP6, LBH, LDHA, LDHAL6B, LFNG, LHX1, LHX4, LIMA1, LIMS2, LIN7C, LMTK1, LONRF1, LOXL1, LOXL4, LRATD2, LRIF1, LRP1, LRP4, LRRC3, LRRC8C, LSM3, LTB, LTBP1, LTBP2, LTO1, LYG2, MAB21L3, MAMDC2, MAMLD1, MANEAL, MAP1B, MAP2, MARCHF10, MARVELD1, MATN2, MATN3, MB, MBNL2, MCCC1, MDFI, MDGA1, MED11, MED30, MEF2C, MEGF8, METAP1D, MFNG, MICAL2, MICALL1, MID2, MINAR1, MINDY2, MKKS, MLLT11, MLLT3, MMEL1, MMP1, MMP10, MMP9, MN1, MORN4, MPC1, MPLKIP, MPV17, MR1, MRRF, MSMO1, MTAP, MTFR2, MTMR6, MTUS1, MUC3A, MVB12B, MYADM, MYEOV, MYH16, MYO15B, MYO18A, MYO1H, MYO7B, MYOM3, MYRF, NAIP, NALCN, NANS, NAP1L3, NAPEPLD, NBPF6, NCEH1, NCK2, NDUFB5, NEB, NECAP2, NECTIN4, NEK10, NES, NFIL3, NHEJ1, NHERF2, NHLRC2, NIBAN1, NIPA1, NIPAL2, NKAIN4, NLGN2, NLRP9, NMRK1, NODAL, NOTUM, NPEPL1, NPFFR2, NPIPB4, NPL, NPM3, NPR1, NPR2, NR1D1, NR1D2, NR2E3, NR4A1, NR4A2, NRAS, NRG1, NRG4, NRP1, NRP2, NSUN3, NT5DC4, NTF4, NTSR1, NUDT13, NXPH3, NYAP1, ODAD4, ODC1, ODF2, OLFML1, OPRL1, OR2B6, OR2L2, OR52A1, OSBP2, OTUD1, OXTR, P2RX1, P2RY2, PAG1, PAIP2B, PALM, PAPPA, PAQR5, PARP15, PARVA, PCDH1, PCIF1, PCK2, PCSK1, PCSK6, PCTP, PDGFB, PDLIM2, PDZD2, PDZK1IP1, PFKFB4, PHETA1, PHGDH, PHLDA3, PID1, PIERCE2, PIH1D2, PIK3CB, PIR, PKLR, PLCB2, PLCH2, PLCXD2, PLCXD3, PLD4, PLEC, PLEKHF1, PLEKHG4, PLEKHG5, PLSCR4, PLXDC2, PLXNB3, PMEPA1, PMP22, PNMA2, PNRC2, PODXL, POMK, POP5, POPDC1, PORCN, PPARGC1A, PPP1R3G, PPP1R9A, PPP2R2C, PRDM8, PRKAB1, PRKAG2, PRNP, PRPF38A, PRSS27, PRSS8, PRXL2B, PSAT1, PSCA, PSG4, PSIP1, PSMB10, PSTPIP2, PTGS1, PTK6, PTPN9, PTPRF, PTPRS, PTPRU, PTX3, PXYLP1, PYCR1, PZP, QKI, RAB30, RAB36, RAB3A, RAB3B, RAB43, RAB5C, RAB8A, RAB9A, RAC2, RAPGEF3, RAPGEFL1, RASA4B, RASGEF1A, RASGRF2, RASL10B, RASSF2, RBBP9, RBM44, RBMS3, RBMXL1, RCN3, REC8, REEP2, RERG, RFLNB, RGS11, RGS4, RGS5, RHOB, RHOC, RILPL2, RIMS4, RIN1, RIPK4, RIPOR2, RMDN2, RMND5A, RNASET2, RNF150, RNF182, RNF212B, RNF32, RRBP1, RRM2B, RSAD2, RTN4R, RTP4, RUMY3, RUNX3, RXRA, RXRG, RYR2, RYR3, SACK1A, SBSPON, SC5D, SCAMP5, SCN1A, SCN3A, SCPEP1, SDC3, SEC31B, SELENOT, SEMA3D, SEMA3F, SEMA6B, SENP8, SERAC1, SERINC1, SERINC4, SERPINB11, SERPINB3, SERPINB4, SERPINB5, SERPINE1, SERPINE2, SERPINE3, SERPINI1, SERTAD4, SESN2, SFMBT1, SFMBT2, SFXN2, SGPP2, SH2D2A, SH3PXD2A, SH3PXD2B, SH3RF3, SH3TC2, SHANK2, SHANK3, SHB, SHC3, SHISA9, SHLD3, SHOC1, SHQ1, SIK2, SIMC1, SIRPA, SIRT1, SLC10A7, SLC13A4, SLC15A3, SLC16A2, SLC16A9, SLC17A5, SLC1A1, SLC22A23, SLC22A3, SLC22A31, SLC23A2, SLC25A18, SLC26A2, SLC29A1, SLC39A10, SLC45A3, SLC45A4, SLC48A1, SLC4A3, SLC4A7, SLC6A17, SLC6A6, SLC6A9, SLC9A2, SLC9A9, SLC9C1, SLC9D1, SLCO1B1, SLCO4A1, SLITRK6, SLX4IP, SMAD5, SMIM10, SMIM8, SMKR1, SNRPD3, SNX10, SNX18, SNX7, SOD2, SORBS3, SPA17, SPAG5, SPATS2L, SPDYE1, SPDYE3, SPINK13, SPINT2, SPOPL, SPRY4, SPRYD3, SPTSSA, SRBD1, SRD5A1, SRMS, SRRM3, SRSF9, SSBP2, SSTR1, SSUH2, STARD10, STC2, STK17B, STKLD1, STRA6, STX3, STYK1, SULT1C2, SUSD1, SUSD2, SUSD4, SYCP2, SYN2, SYNGR1, SYNM, SYT7, TADA2B, TAF5, TAF9B, TAFA3, TAGLN, TBC1D16, TBCEL, TBPL1, TBX19, TBX2, TBX20, TCAF2, TCAIM, TCEA1, TEF, TGFA, TGFB1I1, TGM1, THBD, THBS1, THSD4, TIAM2, TIFA, TIGD5, TIMP2, TIMP3, TIMP4, TK2, TLE2, TMC5, TMC8, TMEM121, TMEM144, TMEM158, TMEM245, TMEM42, TMEM47, TMEM52B, TMEM60, TMTC2, TNFRSF10C, TNFRSF10D, TNFRSF25, TNFSF15, TNFSF4, TNRC6B, TNXB, TOMM5, TOR4A, TOX, TOX2, TP53I11, TP53INP1, TPM1, TRABD2B, TRAF5, TRAM2, TRIM37, TRIM69, TRIM8, TRIQK, TRNP1, TRPC1, TRPM2, TSGA10, TSPAN1, TSPAN2, TSPAN33, TSPAN5, TSSK4, TTC12, TUB, TUBB4A, TUBB6, TVP23C, TYMP, U2AF1L4, UBA7, UBAP1L, UBE2Q1, UBE4A, UBLCP1, UBXN2B, UCN2, UCP3, UFSP1, ULBP1, ULK2, UPK2, USP12, USP18, USP49, VAMP5, VASN, VAV3, VCF2, VGF, VGLL3, WASHC3, WDFY1, WDR31, WDR55, WNT3, WNT5A, WNT7A, WNT7B, WNT9A, WTAP, WTIP, XAF1, XK, XRCC1, XRN2, XYLB, YBX3, YLPM1, YPEL2, ZBED2, ZBTB10, ZBTB18, ZBTB40, ZBTB7A, ZCCHC2, ZCCHC24, ZCCHC3, ZDBF2, ZDHHC1, ZDHHC14, ZFAND2B, ZFTA, ZFYVE28, ZGRF1, ZMAT3, ZNF185, ZNF232, ZNF319, ZNF33A, ZNF33B, ZNF362, ZNF365, ZNF417, ZNF432, ZNF469, ZNF493, ZNF517, ZNF552, ZNF586, ZNF589, ZNF623, ZNF664, ZNF695, ZNF76, ZNF770, ZNF792, ZNF846, ZNF860, ZYX
